Source: Rummagene, which extracts columns of genes from supplementary tables. Genes are given as human symbols even where the study used another organism, and not in the table's order.

Genes (571): A1CF, ABCB6, ABCC4, ABCD2, ABCE1, ABCF2, ABCF3, ACADS, ACSF2, ACSL1, ACSL4, ACSL5, ACTL8, ACTN4, ACY1, AFP, AGRN, AHSA1, AIMP2, AKAP1, ALDOC, ANLN, ANO10, ANXA1, ANXA13, ANXA2, ANXA4, ANXA5, ANXA6, AP4E1, APOA1, APOA5, APOB, APOC3, APOD, APOO, ARF4, ARF5, ARF6, ARL3, ARL8B, ARMC1, ARRB1, ASPH, ATAD2, ATE1, ATP5ME, ATP5PF, ATP6V0A1, ATRIP, AUP1, AURKA, AVL9, BASP1, BAX, BCAM, BCAP31, BCAT2, BICC1, BLM, BLVRB, BPHL, BPNT1, BROX, BTAF1, BTF3, BUB3, BUD23, BUD31, C19orf33, C19orf53, C6orf58, C9orf78, CAB39, CADM3, CALM3, CALR, CAPG, CBR1, CBR4, CBS, CBX3, CBX5, CCNB1, CD276, CD44, CD55, CD9, CDC23, CDK1, CDK12, CDK2, CDK4, CDK6, CDK7, CDK9, CDO1, CENPU, CERS2, CHEK1, CHERP, CHKA, CIRBP, CISD1, CKS1B, CLIC1, CLIC3, CLIP2, CLU, CNBP, CNN3, CNNM4, COG3, COG8, COIL, COQ7, COX20, COX7C, CPT1A, CPT2, CRBN, CRIP1, CRIPT, CROCC, CTH, CTSA, CUL4B, CWC15, CYB5B, DAB2, DCAF7, DCDC2, DCK, DCPH1, DCTN4, DCUN1D5, DDI2, DDX21, DDX42, DDX5, DDX50, DDX56, DDX6, DENR, DHFR, DHX30, DHX37, DHX38, DKK1, DNAI3, DNMT1, DPM1, DPP4, DSG2, DUT, ECT2, EDC3, EDC4, EEF1B2, EFR3A, EI24, EIF3D, EIF3K, ELF3, ENAH, EP400, EPCAM, EPS15, ERAL1, ERAP1, ERCC2, ETFA, ETHE1, F11R, FABP1, FAM3C, FBXO2, FDPS, FDX1, FHL2, FLNA, FLNB, FLNC, FN1, FOLR1, FSCN1, FUT8, G3BP1, G3BP2, GDPD1, GET4, GFPT1, GGPS1, GINS3, GINS4, GNA11, GNA13, GNAI2, GNL3L, GNS, GOLM1, GPC3, GPRC5A, GPX7, GRB2, GRN, GRSF1, GRWD1, GSDMD, GSTA2, GSTK1, GSTM3, GSTO1, GSTP1, GSX1, GTF2I, GUCY2C, H1-0, H1-10, H2AZ2, HACD2, HAT1, HDAC2, HEBP1, HELLS, HEY2, HIBCH, HIP1R, HK1, HLA-C, HMGB3, HMGCL, HMGN1, HMGN2, HMOX1, HNMT, HPDL, HPRT1, HSCB, HSPB1, HYPK, ICAM1, ILK, IMPA2, INSR, IPO5, ITPR3, KAT8, KIAA1217, KIF11, KIF4A, KIFC1, LAMP1, LAMP2, LAT2, LDHA, LHPP, LIMA1, LMAN1, LMNA, LPP, LSM12, LSM6, LSR, MAP7, MAPK1, MAU2, MBD3, MCM2, MCM3, MCM4, MCM5, MCM6, MCM7, MCU, MEMO1, MEPCE, MEST, MFGE8, MGAT2, MGMT, MGST1, MGST2, MGST3, MIA2, MICU2, MIF, MIX23, MPHOSPH10, MPI, MT-CO1, MT-CO2, MTA2, MUC13, MVP, MYL6, MYLK, MYO1B, MYO1C, MYO1E, NAA10, NAGA, NAT10, NCEH1, NCOA5, NDC80, NDRG1, NDUFAF1, NEURL1, NHP2, NIP7, NOL6, NOP10, NOP2, NOSIP, NPC1, NPC2, NSA2, NSUN6, NUB1, NUCB2, NUCKS1, NUDT4, NUDT9, NUFIP2, NUTF2, NXF1, OAS1, OPA3, OPLAH, ORC2, OSGEP, OXA1L, P2RX4, P4HA1, P4HB, PALM, PARK7, PARL, PARVA, PARVB, PBK, PCBP2, PCF11, PCM1, PCNA, PDCD4, PDCL3, PDIA5, PEBP1, PECR, PEG10, PELO, PGK1, PGPEP1, PHF6, PIGT, PIGU, PLD3, PLEC, PLIN2, PLIN3, PLPP1, PLPP3, PLRG1, PMM2, PMVK, PNKP, PODXL, POLDIP3, POLR1E, POLR1G, POLR3C, PON3, POP7, POTEE, PPIE, PPM1B, PPM1H, PPP2R1A, PPP4R2, PPP6R2, PQBP1, PRCC, PRDX1, PRDX5, PRG4, PRMT1, PSMD9, PSME3, PSME3IP1, PSME4, PSPC1, PTGR1, PTGR2, PTMA, PTMS, PURB, PUS1, QKI, RAB10, RAB17, RAB1A, RAB25, RAB4B, RAB6A, RAB9A, RAC1, RACK1, RAI14, RALA, RAP1A, RAP1B, RBBP7, RBM14, RBM17, RBM3, RBM39, RBM4, RBM42, RBM5, RCN2, RDH13, REEP6, RHOC, RHOF, RHOT1, RHPN2, RIN1, RNF13, RNF40, RP2, RPF2, RPIA, RPL14, RRAGC, RRAS, RRM1, RRP1, RRP15, RRP7A, RTF2, RTN1, RTN3, RTN4, S100A6, S100P, SAR1A, SCP2, SCPEP1, SDHA, SDHB, SETD3, SFXN3, SGTA, SKP1, SKP2, SLC25A15, SLC31A1, SLIRP, SLTM, SLX9, SMAP1, SMARCB1, SMC2, SMC4, SMYD2, SNX17, SNX30, SNX6, SOAT1, SOS1, SPAG1, SPAG7, SPECC1L, SPIN1, SPTBN1, SQOR, SRC, SRRM1, SRRM2, SRSF1, SRSF3, SSH3, SSRP1, STAG1, STAP2, STRAP, STX12, SUMO2, SUN2, SUPT6H, SUSD2, TBP, TFDP1, THOC1, THRB, TIA1, TIMM23, TIMM50, TIMM8B, TIMP3, TJP3, TKT, TLK1, TLR1, TMED2, TMED7, TMEM120A, TMEM9, TMT1B, TMX2, TOMM22, TOMM40, TOMM7, TOP2A, TPD52, TPMT, TPRG1L, TPX2, TRAM1, TRIR, TRMT61A, TSEN34, TSPO, TSR1, TTC7A, TTYH3, TWF2, TWSG1, TXLNA, TYRP1, U2AF1, UBE2C, UBE2T, UBQLN2, UCHL1, UCK2, UGDH, UGT8, UHRF1, UHRF2, URM1, USO1, UTP3, UTP6, UTS2, VAPA, VASP, VAT1, VBP1, VDAC1, VDAC2, VEZF1, VILL, VMA21, VPS29, VPS51, VPS8, WASHC1, WBP11, WDHD1, WDR12, WDR18, WDR37, XAB2, XPO5, XRCC1, YAF2, ZC3H6, ZFR
Column: pr4c00276_si_002.xlsx-proteomics-Unnamed_1

Genes (61): APOD, APOM, BCAM, CADM1, CD47, CD55, CD63, CDHR5, CENPU, CHST3, CNNM4, DPEP1, DPP4, DSG2, EPCAM, F11R, FBN1, FN1, FOLR1, GAA, GBA1, GCNT3, GGT1, GNS, HEPH, HNRNPD, ICAM1, INSR, KRT8, L1CAM, LAMA5, LAMP1, LAMP2, LIPC, LIPH, LRP1, LY75, MGAT3, MPZL1, MPZL2, MUC13, NPC1, NPC2, NPTN, P2RX4, PECAM1, PLPP1, PLPP2, PLTP, PODXL, PPT1, PROM1, PTPRJ, SCRIB, SERPINA1, SUSD2, TFRC, TMED9, TOR1A, TPP1, UGT8
Column: pr4c00276_si_003.xlsx-Combined-Unnamed_2

Genes (512): A1CF, AAMP, ABCB7, ACADM, ACAP2, ACAT1, ACOT9, ACOX1, ACSF2, ACY1, ADH5, AFP, AGFG2, AGL, AKAP9, ALYREF, AMACR, ANK3, ANLN, ANO6, AP1B1, AP1G2, AP1S1, AP2A1, APOA1, APOA2, APOB, APOBEC3H, APOC3, ARF3, ARFGEF1, ARFGEF2, ARL1, ARMC1, ARSL, ASAH1, ATG3, ATG7, ATP5PO, ATP6V0C, ATP9A, ATRIP, ATXN2, AUP1, BAG1, BAG2, BASP1, BAX, BCAP31, BCCIP, BDH1, BDH2, BICC1, BPNT2, BPTF, BTF3, C1QBP, C2CD5, CAB39, CADM3, CALM3, CALR, CASP4, CBL, CBR4, CBS, CCDC51, CCNB1, CD151, CD276, CD47, CD55, CDC37, CDHR5, CDK6, CDS1, CENPV, CERS2, CERT1, CHDH, CHID1, CHKA, CISD1, CKAP4, CLDN1, CLIC3, CLIP1, CNOT2, CNPY2, COA4, COPB1, COQ5, COQ7, COX11, COX15, CPSF7, CPVL, CRY1, CRYL1, CSRP1, CTSA, CWC15, CYB5A, DAG1, DDAH1, DDB2, DDX10, DDX27, DDX47, DHCR7, DHX38, DIP2B, DMAP1, DOCK1, DPP4, DPP7, DSC2, DUT, EBNA1BP2, ECH1, EDC3, EDF1, EEF1B2, EEF1G, EEF2, EFL1, EGFR, EIPR1, ELAVL1, ELOF1, EMC3, EP400, EPS8, ERAP1, ERBB2, ERO1A, ERP44, ESF1, ETFA, ETHE1, EXOC1, EXOC2, EXOC3, EXOC4, EXOC8, F11R, FABP1, FBXO2, FDX1, FKBP4, FOXP1, FRMD8, FSIP2, FUBP1, FUT8, G6PD, GAA, GAK, GALC, GALM, GATC, GBA1, GCDH, GCHFR, GGCT, GGH, GGPS1, GINS3, GIPC2, GLOD4, GLRX3, GLTP, GNL3, GNS, GPC3, GPD1L, GPD2, GPKOW, GPRC5A, GPT, GPX4, GRB2, GRM7, GRN, GRSF1, GSDMD, GSTA2, GSTK1, GSTO1, GSX1, GUCY2C, H2AZ2, HACL1, HAT1, HDAC6, HDDC2, HDDC3, HDHD5, HEBP1, HEXA, HEXB, HGD, HM13, HMGA1, HMGN1, HNMT, HNRNPK, HSD17B10, HSPA9, HTRA2, ICAM1, IDH3A, IDH3G, IDI1, IFT27, IGF2R, IKBIP, IL18, IMPA1, INTS5, ITSN2, JTB, KDM3B, KDSR, KIF2A, KIN, L1CAM, LAMC3, LAMP2, LASP1, LDHB, LEMD3, LHPP, LIN7A, LMAN2, LMBRD1, LMNA, LMNB1, LMNB2, LRP2, LSG1, LY75, MCAT, MCEE, MDC1, MEAK7, MECP2, MEMO1, MEST, MET, MFGE8, MGAT1, MGME1, MGST1, MIF, MMAB, MON2, MOV10, MPC2, MT-CO1, MT-CO2, MT-CYB, MYL6, MYO1A, MYO1D, MYO7B, NAA15, NAA20, NAGK, NBAS, NCKAP1, NCOR1, NDRG1, NDUFAF1, NELFB, NHP2, NIPBL, NIT1, NKRF, NOC2L, NOL10, NOLC1, NOM1, NOP10, NOP14, NPC2, NPTN, NRBF2, NRDC, NSA2, NSDHL, NUB1, NUDC, NUFIP2, NXT1, OCLN, OGA, OGT, OS9, OSBP, OSGEP, OSTC, P2RX4, P4HA2, PABPC1, PACS1, PARK7, PARL, PBK, PBLD, PCNP, PDCD5, PDE6D, PEBP1, PECR, PEPD, PEX19, PFDN1, PFDN2, PHB1, PHB2, PI4KA, PIGS, PIGT, PIGU, PIN4, PLCB3, PLCG1, PLCH1, PLOD2, PLOD3, PLP2, PMF1, PMM2, PNKD, PNKP, PNPO, POTEE, PPP6R2, PPT1, PRG4, PROCR, PRSS8, PSMD3, PSME3IP1, PSME4, PSMG1, PSMG2, PTER, PTPA, PTTG1, PUF60, PUM3, PYGL, PYM1, RAB10, RAB1A, RAB3D, RAB4B, RAB8A, RALA, RALB, RAP1A, RAP1B, RBKS, RBM12, RBM14, RBM22, RBM7, RBMS1, RCN1, REEP6, RER1, REXO4, RGN, RGPD3, RHEB, RHOA, RHOC, RHOT1, RMND1, RPF2, RPL14, RRAS2, RRP15, RRP1B, S100A6, S100P, SACM1L, SARNP, SCAF8, SCP2, SCRIB, SCRN2, SDF2, SDHA, SDHB, SENP1, SERPINA1, SGTA, SIAE, SIN3A, SKIC8, SKP1, SLC25A15, SLC44A1, SLIRP, SLTM, SMAD2, SMPDL3A, SMYD5, SNF8, SNRPD1, SNX27, SNX4, SNX8, SPAG1, SPC24, SPECC1L, SPG21, SPON1, SRC, SRP14, SRPK1, SRSF3, SS18L1, ST14, STAM, STAM2, STBD1, STIP1, STK26, STOX2, STUB1, STX5, SUGP1, SULT2A1, SUMO1, SUSD2, SYK, SYNE1, SYNE2, TACC2, TAF15, TBCB, TCEA1, TDRD7, TECR, TFAM, TFDP1, TGM2, THEM6, THRB, THYN1, TIAL1, TIMM44, TIMP3, TLN2, TLR1, TMBIM1, TMT1B, TOMM20, TOMM6, TPM3, TPM4, TPP1, TRAP1, TRIM3, TRNT1, TSPO, TTC38, TTI1, TXNL1, TYRP1, UAP1, UBAC2, UBE2K, UBE2T, UBL4A, UBR2, UCHL1, UFD1, UGDH, UPB1, UPF2, UQCRB, UQCRH, UQCRQ, USE1, UTP25, VASP, VAV2, VBP1, VCL, VDAC2, VPS41, VPS4B, VPS50, VPS51, VPS8, VWA8, WDR11, WDR45B, XPC, XRCC6, YAF2, YIPF5, YKT6, YPEL5, ZC3H6, ZMAT2, ZNF22
Column: pr4c00276_si_005.xlsx-VIP-Unnamed_1

Paper: PMC11232098
